Paper: PMC3610214 (part 1 of 4)
Source: Rummagene, which extracts columns of genes from supplementary tables. Genes are given as human symbols even where the study used another organism, and not in the table's order.

Column: 2044-5040-3-3-S3.xls-Table_S3-Unnamed_1; 2044-5040-3-3-S3.xls-Table_S3-Unnamed_3; 2044-5040-3-3-S1.xls-Table_S2-Supplementary_Table_1_Comprehensive_list_of_PPI_of_the_LGMD-centered_network; 2044-5040-3-3-S1.xls-Table_S2-Unnamed_2
Caption: 601 SIDs were computed and showed an average size of 176 aa (Additional file **3**)  Additional file 3: Table S3List of SIDs. Column A: PBS category; Column B: Bait gene symbol; Column C: Bait GI number; Columns D-E: HGNC and Uniprot identifiers for the bait (mapped by DAVID; Column F: Bait coordinates (aa) on the gi sequence translated product; Column G: Prey gene symbol; Column H: Prey GI number; Columns I-J: HGNC and Uniprot identifiers for the prey (mapped by DAVID); Columns K-L: SID coordinate on the prey gi sequence translated product (first and last aa, respectively); Column M-O: For PPIs from the PBS-A, -B and -C categories, Interpro domains including the SID, included within the SID or overlapping with the SID, respectively  Click here for file
Genes (76): KLHL41, LAMTOR5, ANKRD28, FHL1, AMOT, MAST2, SNAPIN, CHORDC1, ITGB5, WASL, KIF1B, HSPA1B, DNAJB6, TTN, TCAP, REPS1, ENO3, ABI1, ATXN1, TRIM32, MYBPC1, OPTN, CCT6A, CAB39, TRAPPC2, DYSF, ASH2L, MYOM2, PTPN11, GNL3, BIRC6, SGCB, SGCA, ENO1, TTC19, SH3GLB1, RNF167, ITGB1BP2, EZR, DOCK9, MLF2, PDLIM3, DNAJB5, RDX, APPL1, SGCG, CAPN3, PPP1R3B, PYGM, MYBPC2, JPH1, CDC42BPA, TRIM63, PRKD3, CLIP4, POMP, MYOM1, SGCD, TP53RK, C1QTNF9, NAP1L1, ACO1, SERPINA3, LIMS1, STRADB, ITGB1BP1, KTN1, CSRP3, FBXO32, PPP1R7, RRAD, AKTIP, ANKRD1, MYBPH, TULP3, CMYA5

Column: 2044-5040-3-3-S3.xls-Table_S3-Unnamed_6
Genes (1002): METTL9, POMP, ZNF264, CDK5RAP2, RACK1, ENO3, ATXN1, EEF1G, ERCC6, MLLT3, PYGM, CCNC, GLIS3, SLITRK5, ZNF417, ATP2A2, ARMCX1, PCCB, GAS7, NOSTRIN, PDE3B, GINS2, GSTP1, MLH3, ACYP2, ACBD3, PDS5B, ZNF251, SPTB, USP1, EGLN3, ITCH, P4HA1, MAZ, PID1, CRBN, ABCF3, SLC12A6, IGBP1, PTPRM, TXNDC5, FRMD8, PALLD, DZIP1, UBL7, MKLN1, TAX1BP1, DENND4A, ANXA2, LIMD1, PDE4DIP, WNK1, CLPX, NOTCH3, TNKS2, ABLIM2, HSPA9, PXN, ANKRD50, ZNF793, SDHB, OLFM1, TUBGCP3, NUP35, FAF1, ZC3H7A, WIPF3, ARHGDIB, RNF4, ZMIZ2, BIN1, DACT1, CAB39, NAV3, EIF3A, AFG3L2, PCOLCE, VCP, PCDH12, NEB, SMAD3, TSPYL1, RIC8B, TOPORS, LAMTOR5, SMAD4, PGM1, RRAD, FMR1, E2F3, NUCKS1, KMT2E, FN1, TRIM38, SLC4A2, CSRP3, ZBTB1, GPS2, MINDY2, ZNF33A, UHMK1, AKAP12, UGDH, AOC3, ZFHX3, TBC1D4, USP34, SMARCAL1, KDM3B, COPG1, SET, SOS1, AHCYL1, EHMT2, MYH8, MCL1, CEP85L, MLF1, TOP2B, TUBA1B, ZBTB38, ZFX, SMARCB1, VCPIP1, SMYD1, MAP3K7, STAG2, GABARAP, TET1, RPS15, CPLANE1, ANKLE2, HNRNPLL, NANS, PSMD1, PPP2R5A, PDLIM1, UBB, FLNC, ANKRD46, VIRMA, AOX1, ZNF627, TCAP, PLA2G12A, NCOA4, KDM6A, NRAP, COX11, SON, KDM5A, RREB1, INTS4, HNRNPK, UBE2I, DOCK9, CIPC, TPRKB, PLCB4, DNAJB12, ADD1, HSPA1B, ZNF223, SH3GLB1, LZTS2, DLG5, TP53RK, UBE3B, ZCCHC7, LARP4B, HK1, LAMTOR4, DNAJB4, CDC37, KANSL1, FSTL1, GPRASP2, MTRES1, LENG8, IVNS1ABP, TNNI2, CD164, REPS2, TEAD3, IMPA2, STRADB, CTPS1, ADPGK, LAMA4, STIP1, F8A1, UTP14C, DCHS1, FNDC3A, EXTL3, FAM120A, ANKRD28, PSMD7, ANK2, CAPN2, ABRA, LRPPRC, PRMT2, COL3A1, FLNB, GYG1, CDC123, CYLD, MLF2, VAV2, CXXC5, NOTCH2, TARS1, IPO7, SART3, ANLN, MED13, BEND5, UGP2, FYCO1, IL6ST, SMOC2, RASGRF2, PTPN11, ZNF280D, TCF12, TFIP11, PSMD11, ARHGAP18, TPT1, TTN, SETD6, TTC19, ASB2, MDM2, COG4, PRDX6, CCNB1, PPP1R27, MYLIP, SUMO1, SUN2, FKBP5, LAMC1, ELF1, CUL5, WIPF2, HK2, KDM2A, ALDOA, CHD4, SORBS1, YWHAG, CEP170, ZBTB33, DROSHA, DMXL2, ACTA1, NAP1L1, TIMM44, IGF2R, NAALADL1, TINF2, HIPK3, KIF27, PAM, TNNT3, ANKRD26, MTMR4, DNAJA3, FKBP7, HOOK3, CYTH3, TRIM22, PPP2R5E, SPARCL1, MSN, PGD, LGALS3BP, MAST2, DPY30, SSR2, ZFAT, NFIL3, CCDC171, TOMM70, RNF2, NEK9, SH3GLB2, ENO1, XRCC6, LMO2, TBC1D8, TNNT1, RIOK3, GLUL, TLE4, CAMSAP2, SRP68, KIAA0408, GIMAP7, PTPN1, C1QTNF9, ROCK1, HECTD1, PHAX, KIF1C, KRT10, ZNF407, NRIP1, PHF11, HSPB1, ZNF623, LMNA, EXOSC10, AKR1C2, NOCT, CWF19L2, CEBPZ, MYH14, NHERF1, MTUS1, RBM22, IFT54, HMG20A, GPD1, EI24, ABITRAM, TPM1, TLK2, MRPS15, ITGB1BP2, ACADM, MRFAP1L1, RETREG1, FASTKD5, ELOC, MYPN, ZNF619, ILK, ZFP3, TAB3, RANBP2, PER1, MYCBP2, VHL, ZNF181, MZT1, VCL, RNF167, CDC42BPA, KAT2B, JMJD1C, TRIM3, FGD5, YWHAE, ZNF430, SEC31A, CCAR1, TPM3, LUC7L, SASS6, ACAA2, PLA2G6, CSE1L, PSTPIP2, DDX17, PEX1, NPHP3, RYR1, ANK3, ARRB2, CHD2, AMOT, ZNF41, RBBP5, ZMIZ1, FUBP1, DESI1, TTC3, ERAL1, DUSP12, NHERF2, TLN2, DDX18, POLE2, SCYL3, BLOC1S2, ANKRD23, PHLDB2, PDZD8, HSP90AB1, CASQ1, RPL9, DGKD, PLEC, COL6A3, MCM7, RICTOR, SNAPIN, ACTN2, NRDC, PGM5, RNF41, CD248, LMOD2, ARID1B, MORF4L2, GORASP2, MYL11, TUT4, XIRP1, RBM12, RARB, DES, ASAP1, SOCS6, DHRS3, WASL, PAK2, PDHB, ABLIM1, TRIO, PSMC1, KIF1B, DNAJB6, CD320, CCDC69, TEAD1, PEG3, XAB2, WDR26, RPS11, PEX5, TKT, PIK3R4, ITGB1, SERPINA3, PPARA, KIF5B, ZNF462, RNF213, NIPSNAP2, KLF10, MYH3, FNDC3B, RBM12B, SUPT5H, LRP10, TNIP1, EIF4G2, PAF1, RPL12, RPF1, TEX2, ZBTB44, ASH2L, FLRT3, TSEN15, ATP5F1D, TNFRSF1A, NEK2, PUM3, CLMN, RIOK1, NCOR1, PPIP5K1, ST13, PIK3C2A, GPC3, MYF6, ITGB1BP1, SATB1, MYOM1, ZNF197, DSP, CHD8, ANKFY1, MAD2L2, RCOR3, LRRC2, PSMC3, RGS12, MMP2, SMARCC1, TRIP12, SF1, ATP5F1B, AMPD1, AKAP1, ABI1, GNL3, UBA1, RNF138, KTN1, UBR4, IGFBP5, ARHGAP35, AKAP6, LATS2, ZNF592, GIT2, TAF1, CENPC, U2AF1, CKM, TLN1, UXT, UBQLN1, SCMH1, ZMYM4, MYOM3, ZRANB1, RNF123, SYNE1, ME2, ZNF583, SLMAP, SPTAN1, VPS11, PXDN, PSMD3, PSME3, FBN2, DHX15, KLHL41, RCN2, EIF5B, MAF, DYSF, ZNF202, MYBPC2, DDX23, EIF3L, BRMS1L, TCF4, CCT6A, COPB1, PLAG1, ATG12, TNKS, ZBTB2, SPART, HSPB3, PHF20L1, RNF25, ITPRID2, GIT1, CA3, PKHD1L1, RABGGTB, AGL, MAP7D1, HEBP2, ZNF521, CEP152, CTNNA1, NELFB, GPATCH2L, ZFHX4, TRAF6, PKN2, SRP72, ADCY3, ROBO1, ZNF875, SUPT6H, ZNF302, ROCK2, DLST, LAMA5, THAP12, ECT2, ZNF425, TIAM2, NSD2, TRIM27, SRI, FDFT1, ASXL1, CPEB4, DLG2, ZNF17, KANSL1L, KIF16B, SMG1, MYBPC1, ABTB2, DIP2A, SF3B1, HSP90AA1, DTNBP1, CLK1, MTMR14, RPS6KC1, SNX5, ZFR, DENND4B, USP11, TNFRSF6B, HSPG2, HMCN1, CUL3, RPS6, SKAP2, IPO5, MCRS1, SPTBN1, IFIT3, NFE2L1, SENP1, PPP1R7, LHFPL6, ELP1, APPL2, SDF4, KPNA4, MACROH2A1, CMYA5, NR2F2, PARD3, CDC42BPB, DCTN1, TBC1D22A, AKAP11, CAVIN1, ACO1, EFR3A, SPRED1, REXO1, DCAF6, KIAA0513, PACSIN3, RALBP1, OSBPL9, RIDA, LAMA2, MEF2C, XIRP2, TGFB2, VWA8, CTTNBP2, ADSL, EPC1, RPIA, TRIM54, PIAS3, SETD3, CCDC80, UBQLN2, PIBF1, NEDD9, GATM, FRMD4A, CAND2, INTS8, P4HB, RPS20, CLIP4, GSDME, CBX5, ASH1L, ADAR, LMCD1, DCUN1D1, ISG20L2, HIVEP1, DIXDC1, ARMCX2, DNAJA2, OSR2, SKP1, NEO1, ARIH1, HSPA8, MYH1, CCDC141, IQGAP1, RNF216, SSR4, RNMT, CRYAB, MED13L, PCDH1, DNTTIP2, CLTC, MYO18B, CASP8AP2, ZNF160, CYB5D1, THRA, AKTIP, MRPS9, MESD, GMEB1, PPP1CB, FTH1, PSAP, SEC14L1, BCL3, LONRF3, ZNF638, MADD, SLC3A2, PCDH9, RDX, RPL23A, COL1A1, TRMT1L, PRKDC, EIF4B, RPA3, HUWE1, DUSP18, NFKB1, ATP1A1, ELAPOR2, CEP63, BNIP2, PPP5C, SUPT16H, DHX29, SULF1, ATP2A1, RSL1D1, ARHGEF6, CLASP1, TPM2, PHF1, COPS6, FKBP15, OPTN, AGTPBP1, BOC, KDM1A, MYH7, KARS1, ACTN4, PDCD6IP, ZNF143, PCNT, DAAM1, CAMK2A, JAKMIP3, SYNE2, SLAIN2, EIF4A2, DTNA, VWF, RECK, COL14A1, PREPL, MAN2A2, ZBTB6, MED14, PPHLN1, PTEN, PTK2, ATXN10, SNAPC3, CLASP2, EPRS1, COL1A2, COL11A1, EXOC1, SMARCC2, PRC1, PIAS1, MYOZ3, FAM114A1, INO80, TAB2, ERBIN, FHL1, ZNF12, ZNF655, RABEP1, ZNF675, MGA, MXRA7, SVIL, AKAP9, SNX1, PIAS2, NUP133, PCGF6, PKM, RABGEF1, MRTO4, ITGB5, ZNF644, CRNKL1, PRDM15, PDLIM3, PTCD3, SNX6, MACF1, MBTD1, WWP1, FBXO7, PRKG1, SFPQ, PRKAG3, DDX3Y, PPP1R3B, APPL1, PCDHB16, ZPR1, NPEPPS, G3BP2, ANKHD1, SNX4, MYOT, ABCF2, VPS35, ZNF516, TGS1, BCL6, KIF3A, ACSL3, TRAPPC2, UTRN, CCN2, TRIP11, HIVEP2, FAM193A, ANKRD1, MED29, TRIM24, ZNF600, ANKRD36B, COL12A1, CCDC47, HEY1, SAMHD1, KALRN, BIRC6, RRN3, MORF4L1, MYL1, A2M, ZNF23, MYOG, RPL7L1, TULP3, ESRRG, OLFML2B, RPS12, ZNF426, PEG10, OS9, HSPB8, PRKAR1A, CRIM1, OBSCN, LIMCH1, TBK1, SLC35F5, DNAJC7, MYBPH, EEF1A1, ARRB1, PRPF40A, NFX1, ALMS1, ACACB, GON4L, TACC2, WDFY1, RTRAF, SMC2, UBA6, MRFAP1, RNF11, HLA-DRB1, MYNN, DNAJC21, BTBD1, CPNE1, MYOM2, DLGAP4, YWHAZ, PLPP5, CHORDC1, ATRX, GOLGA3, SPAG9, KIF11, REPS1, HOOK2, HAX1, KLHL5, PTPN21, UACA, KPNB1, TDG, ARAF, C1orf216, NARS1, CUL1, ATP2A3, TENM4, MAP3K5, ADAMTS9, STAC3, SOS2, EIF3G, MLLT10, EIF3C, ZSCAN23, IK, RBM5, SERPINF1, UBR3, DIAPH1, USP9X, VIM, RPL4, EGR1, ZBTB40, MYOZ2, PAX7, PCM1, CLIP1, SMC1A, NCOA5, SMAD2, KLHL13, SH3GL1, PTPA, PPP1CC, ANO2, FSD2, GPCPD1, NDUFS1, AFF1, AP1G1, PTPN23, IGSF21, GSE1, PATJ, PHGDH, MED12L, DNAJB5, PSMF1, PRRX1, UPF2, MAPRE1, HEY2, FAM110A, DNM2, SUCLG2, OSGEP, ACTC1, FILIP1, RSU1, PRKD3, HNRNPR, PARP4, MBD1, WIPF1, AFTPH, UBC, ZNF835, GAPDH, CEP70, ARHGAP21, HDLBP, ACTN3, ZNF711, APEX1, CHST12, HECA, ARCN1, CNOT1, MKRN1, WASF2, UBE2E3, SHTN1, PACS2, ZBTB16, ITIH5, TRIM63, CLIC5, UBE2E1, KRT17, NHLRC2, SHB, CTNND1, DST, OGFOD1, TBCE, SDCBP, ZMYM2, NRP1, MLX, NAP1L4, JPH1, TRIM55, DCPH1, NF2, RNF10

Column: 2044-5040-3-3-S3.xls-Table_S3-Unnamed_8
Genes (1002): UBR3, PIK3R4, YWHAZ, ACO1, RBBP5, CASQ1, CTNNA1, RPL9, LMO2, UBE2I, CUL1, ANKRD23, ABRA, VPS11, PPP1CB, KDM1A, EIF3A, ATXN1, ELF1, PTPN21, PER1, VCPIP1, DACT1, SLMAP, PCOLCE, CAMK2A, NUCKS1, FAF1, MGA, SMARCB1, CAMSAP2, FKBP5, TNIP1, KIAA0408, ARHGAP18, NUP133, TNFRSF6B, NELFB, SYNE2, ZNF675, MAP3K5, GATM, COL11A1, VCP, CA3, PARD3, ZBTB40, AKAP9, ZNF711, SLC35F5, MAN2A2, ATP5F1D, EEF1A1, EIF3G, UBC, DDX23, HEY1, EFR3A, TCF4, LAMC1, C1QTNF9, IGF2R, PRDM15, CCDC69, MYL11, HECTD1, RARB, UHMK1, LAMTOR5, ADSL, SLC3A2, VWF, BCL3, SNX6, RPS11, RIDA, ABLIM2, MAF, RYR1, SERPINF1, SUPT5H, ZNF17, MCRS1, SMARCC2, HMG20A, MADD, STAC3, RPL4, VCL, TTN, PEX5, VIRMA, RGS12, MKLN1, CLMN, DCTN1, UTP14C, SON, DDX17, PCDH12, MYH3, SATB1, MAP7D1, TNNT1, CRNKL1, OS9, SOS2, BIN1, PIAS1, SKP1, DOCK9, ATP2A3, PSMD11, WIPF3, NFX1, MLF2, LAMA4, RBM12B, EIF4B, RETREG1, CCAR1, CHORDC1, SMYD1, WWP1, XRCC6, SEC14L1, OLFM1, ZMIZ1, RPL23A, SPRED1, PLCB4, COL14A1, HIPK3, AFG3L2, CYB5D1, HSPA8, HSPB1, RRN3, SLC12A6, HMCN1, CCDC171, ABCF3, VAV2, MED12L, ACACB, DROSHA, UBE3B, MORF4L2, SMC2, HECA, MYH1, ASH2L, ZNF280D, ACTA1, ZFR, SET, SRP72, MAP3K7, PPP1R3B, PRPF40A, TRIM54, MRFAP1, GIT1, UBQLN1, ASH1L, RPIA, MTRES1, AKAP12, JMJD1C, CTTNBP2, ATXN10, MRFAP1L1, ENO1, PCM1, MYF6, TXNDC5, TAB3, SORBS1, SETD3, NSD2, SNX4, SSR4, STYXL2, ZFHX3, TBC1D8, NIPSNAP2, TDG, MTMR4, TLK2, APPL1, ADAR, ANK2, HNRNPK, TUT4, ZNF302, FILIP1, CAND2, ZNF600, ZMYM2, PCDHB16, MLH3, CHD8, COX11, PEG3, LRPPRC, VIM, MYBPC1, PRKDC, MINDY2, STRADB, ACADM, ZNF417, HIVEP1, ZNF160, MYOM3, TAB2, RREB1, AMOT, GNL3, HUWE1, PXDN, UBR4, ADPGK, RNF25, ZNF521, HIVEP2, UBE2E3, IGFBP5, TRIP11, RABGGTB, TOP2B, OLFML2B, NFKB1, BLOC1S2, TARS1, PKM, ANKHD1, BIRC6, UGP2, WDR26, MAD2L2, FUBP1, XIRP2, IL6ST, SNX5, KDM2A, ABI1, CYLD, CTNND1, SPTB, ARRB1, TACC2, RANBP2, ZNF619, PLEC, VWA8, CPLANE1, DTNA, PDE3B, BRMS1L, PIAS2, PTCD3, ZNF462, CD164, ZNF430, NFIL3, COPB1, ARHGDIB, CLASP1, PREPL, ME2, PRC1, ELP1, MMP2, MCL1, HK1, APEX1, RDX, HDLBP, IPO5, EIF4G2, ITPRID2, HEY2, UBA6, MSN, LIMD1, RNF11, MYOZ2, ABTB2, MZT1, RNF216, ZBTB6, MBD1, LZTS2, SCMH1, ADAMTS9, THAP12, CLIC5, A2M, AKAP6, RALBP1, OBSCN, JAKMIP3, ZRANB1, DMXL2, WASL, KIF5B, IMPA2, NR2F2, DSP, INTS8, GLUL, GAS7, TEAD3, ZNF143, RNF123, RIC8B, ANKRD36B, ZC3H7A, SMAD3, SETD6, TENM4, LAMA2, OSGEP, KALRN, LIMCH1, NAP1L1, ISG20L2, USP11, SRI, PKN2, PARP4, TRIO, PGM5, FMR1, PIBF1, TPT1, SEC31A, EIF4A2, RNF213, P4HB, ZNF655, NFE2L1, HSPA9, METTL9, PPIP5K1, ZNF407, USP1, PAK2, FAM120A, POMP, TNNI2, MYLIP, CHD4, SNAPC3, AKR1C2, PIAS3, AHCYL1, SHB, ZNF638, FKBP15, ZFAT, E2F3, TKT, SMAD4, KIF1C, TTC19, NPHP3, PCDH1, PSMD1, FBXO7, HOOK2, SAMHD1, TBK1, ZNF592, UTRN, TIAM2, ZNF197, ZFX, SUPT6H, DENND4B, ZFHX4, UBE2E1, VHL, PRMT2, FHL1, CWF19L2, DHX15, TEX2, PTPN11, WASF2, ATP1A1, DST, ACYP2, PWWP3A, MRPS9, SRP68, ITCH, G3BP2, SMG1, KRT10, SPARCL1, IGSF21, DNAJB4, NHERF2, DCHS1, NOSTRIN, GPRASP2, EHMT2, C1orf216, ELAPOR2, EGLN3, RTRAF, GOLGA3, FSTL1, NCOA4, POLE2, ACAA2, MYCBP2, DNAJB6, TNKS, SASS6, MLF1, TPRKB, UXT, NOTCH3, ITGB1BP1, CENPC, TNKS2, AMPD1, PSMC3, EIF3L, FLNB, RSL1D1, PSTPIP2, SOS1, PRKD3, PHF11, ABCF2, KPNA4, ADD1, BOC, ZNF793, THRA, CASP8AP2, KAT2B, GAPDH, NARS1, DNAJC21, PPP1R7, MYOT, GPATCH2L, PSAP, SF1, CSRP3, UGDH, ITGB1BP2, MTUS1, KPNB1, ATP5F1B, TRIM24, PALLD, AFTPH, SSR2, PHF20L1, ARHGAP21, PTPN23, UBA1, ZMIZ2, COL1A1, KIF27, DCAF6, GLIS3, LRP10, PCNT, NCOA5, UACA, PTPA, ACSL3, DLG5, EIF3C, PHLDB2, NF2, CCDC80, PRKAR1A, TEAD1, ARMCX1, RPS6KC1, DTNBP1, CUL3, HLA-DRB1, ANKRD26, PPP5C, CBX5, REXO1, CLK1, UBL7, PTEN, RPL12, RNF4, HK2, NAV3, SDF4, TRIM27, ZSCAN23, PHF1, TOPORS, HNRNPLL, TRIM3, SDCBP, HAX1, XIRP1, PCCB, INO80, TAF1, TUBGCP3, PHGDH, PRDX6, PPHLN1, RPS12, KANSL1, PEG10, MESD, NEDD9, SF3B1, CRBN, EIF5B, PAM, GPS2, PID1, FDFT1, PDS5B, MED14, NOCT, AFF1, TRIP12, ZBTB2, ANKRD50, NRIP1, MEF2C, PSMD3, ZBTB38, PDE4DIP, SNX1, MBTD1, PPP2R5E, PAF1, DNAJB12, PLA2G6, MAZ, GMEB1, IGBP1, PTPN1, KDM6A, PCDH9, ADCY3, CHD2, ATRX, TULP3, ANKRD1, MYH14, GINS2, CPEB4, DDX3Y, ANKFY1, SYNE1, ACBD3, PDZD8, NEO1, MYBPC2, ITGB1, GABARAP, TCAP, EPC1, NANS, ACTN4, PSMF1, ROBO1, TSPYL1, KDM5A, PKHD1L1, USP9X, TNNT3, RNF41, ZNF202, RIOK3, KIF3A, IPO7, FASTKD5, LARP4B, SVIL, SUMO1, HEBP2, SUPT16H, WIPF1, PGM1, ZNF41, SH3GLB2, GON4L, RPF1, KRT17, PPARA, ZNF426, KIAA0513, RPS6, DNAJC7, PEX1, RASGRF2, RICTOR, REPS1, CHST12, FRMD4A, ARHGEF6, MYO18B, CD320, SUN2, PSMC1, TAX1BP1, ARID1B, TRIM22, ZBTB44, AKAP1, ARIH1, MCM7, TLE4, SENP1, ELOC, MYOZ3, RBM12, COL12A1, PSME3, FYCO1, DENND4A, SLC4A2, ANO2, HSP90AB1, DNTTIP2, NOTCH2, PPP1R27, ACTN2, GYG1, CYTH3, IK, RABGEF1, CEBPZ, OSR2, FAM110A, LONRF3, ANLN, ZNF23, DESI1, NEK2, KIF16B, RRAD, KANSL1L, USP34, DGKD, TRAF6, RBM5, GPCPD1, ILK, WNK1, NCOR1, LAMTOR4, FNDC3A, DNAJA3, RNF138, ZMYM4, YWHAE, ERAL1, MAST2, SH3GL1, CNOT1, KIF1B, CEP63, TGFB2, SMAD2, COG4, UPF2, ROCK2, PDLIM1, CDC37, ANXA2, GSTP1, PAX7, SART3, DUSP12, UBQLN2, EXOC1, PLA2G12A, MYNN, DES, RECK, LAMA5, LHFPL6, DNAJA2, ERBIN, ALMS1, UBB, SLAIN2, KDM3B, ZNF835, RPL7L1, ATP2A2, DNM2, TOMM70, BCL6, ZNF33A, TUBA1B, SH3GLB1, FAM193A, PACSIN3, TPM1, TGS1, HSPB8, DYSF, FLNC, SFPQ, CD248, NRDC, PYGM, PRRX1, DCUN1D1, CKM, RSU1, KLF10, AKAP11, NUP35, MED13, ZPR1, ZNF583, ZNF251, ARCN1, P4HA1, SMOC2, FBN2, CMYA5, EEF1G, LRRC2, DPY30, CLIP1, MRPS15, JPH1, CSE1L, TRAPPC2, MED29, DUSP18, RCN2, AOX1, FN1, LMOD2, IFT54, NHLRC2, KMT2E, SPTBN1, PDCD6IP, SDHB, AP1G1, HSPA1B, LATS2, SMARCAL1, NAP1L4, DLG2, ST13, BTBD1, COL3A1, SOCS6, ASB2, NRAP, SULF1, SPAG9, TET1, OPTN, COL1A2, ZNF516, HSP90AA1, CAB39, ANKRD46, VPS35, PXN, ZBTB16, STAG2, MYOM1, COPS6, WDFY1, ARAF, TRIM63, SPTAN1, RBM22, FLRT3, RNF167, PCGF6, ARMCX2, OSBPL9, PRKG1, BEND5, CCN2, SERPINA3, DLGAP4, FGD5, GSE1, GIT2, SMC1A, TPM2, MYL1, CCDC141, MYH8, KLHL41, F8A1, TTC3, AOC3, NRP1, RPA3, PTPRM, CCDC47, CPNE1, CDC42BPB, ZNF627, TRIM38, U2AF1, ROCK1, ACTC1, LMCD1, MYOG, DIP2A, MTMR14, HSPB3, ZCCHC7, TCF12, SLITRK5, DHRS3, ANKLE2, TIMM44, ATG12, KTN1, MLX, CCNB1, YWHAG, ZNF181, MYOM2, NHERF1, ATP2A1, RNF2, NEB, LENG8, RCOR3, PATJ, DCPH1, SNAPIN, PRKAG3, ITGB5, TFIP11, PLPP5, MED13L, HSPG2, DZIP1, PGD, CCNC, TSEN15, AKTIP, APPL2, REPS2, PTK2, ARRB2, PUM3, COL6A3, EI24, PDLIM3, ZBTB1, LMNA, CLTC, TBC1D22A, EXOSC10, KLHL13, PPP1CC, DIAPH1, ZNF644, CEP152, FAM114A1, MLLT10, MORF4L1, TLN2, CLASP2, GPD1, SCYL3, CDC123, IFIT3, RPS15, GSDME, STIP1, CDC42BPA, ECT2, ANK3, CRYAB, HNRNPR, ZNF264, ASAP1, MKRN1, AGL, ABLIM1, MXRA7, XAB2, ZNF425, HOOK3, OGFOD1, TPM3, CXXC5, RIOK1, RACK1, MRTO4, MYPN, CAVIN1, MACF1, SMARCC1, PIK3C2A, MYBPH, IQGAP1, DHX29, ASXL1, FNDC3B, TINF2, MAPRE1, PPP2R5A, INTS4, DNAJB5, KLHL5, NDUFS1, DLST, ENO3, RPS20, TBC1D4, RNMT, CAPN2, FRMD8, RABEP1, TNFRSF1A, CEP170, ESRRG, FTH1, SUCLG2, EPRS1, LUC7L, PACS2, ANKRD28, TLN1, ALDOA, PLAG1, SHTN1, DDX18, PDHB, GORASP2, ZNF12, ACTN3, WIPF2, TP53RK, CRIM1, CIPC, GIMAP7, EGR1, SKAP2, EXTL3, CTPS1, MACROH2A1, NPEPPS, GPC3, BNIP2, DIXDC1, DAAM1, COPG1, ZFP3, TBCE, CLIP4, CLPX, RNF10, FSD2, MLLT3, ZNF223, ZNF623, HLA-E, SPART, MYH7, NAALADL1, PHAX, KIF11, ZNF875, CDK5RAP2, LGALS3BP, CEP70, ERCC6, MDM2, FKBP7, CCT6A, NEK9, ZBTB33, IVNS1ABP, ITIH5, KARS1, AGTPBP1, CUL5, PLCE1, PSMD7, TRIM55

Column: 2044-5040-3-3-S6.xls-Supplementary_Table_6-Supplementary_Table_6_List_of_PPIs_for_the_literature-based_network
Caption: for previously published experimental binary and direct interactions using the iRefWeb interface and identified 2**6**  Additional file 6: Table S5List of PPIs for the literature-based network. Column A: Gene symbol for the protein of the interactome; Columns B-C: Gene symbol and HGNC identifier for the interacting partner from the Intact database or the interactome; Column D: Name of the interacting partner  Click here for file
Genes (128): PARD3, MED19, CHORDC1, PREPL, H2AX, KARS1, PHGDH, ATXN1, MRTO4, PRKCE, AMOT, ATP5F1D, POLE2, PGM1, MYBPH, ASH2L, ACTN3, PTPN11, MLF1, PYGM, PIAS1, PUF60, ASAP1, NEK9, LRP12, HSPA1B, PDE9A, RPL12, DNAJB5, BRMS1, PIK3CA, ANKRD1, MAST2, DGKD, PLEC, HSPA8, RNF10, PAN2, ACTN2, KAT5, MYOM2, RYR1, KCNMA1, ABLIM1, MDM2, MLF2, KRT8, CMYA5, CFTR, MORF4L1, MYBPC2, HSPB3, NEO1, PDLIM3, PLEKHA5, TCAP, CAVIN1, TRIM32, PPP1R3B, ACTA2, AKTIP, ASF1B, SGCD, MCRS1, CRK, MYCBP2, MED29, KIF1B, CEP135, RNF167, ANO5, KCTD13, CRYAB, ALMS1, DOCK9, OPTN, LRRK2, TTN, ANKRD28, DHX15, BNIP3L, ALOX12, MYBPC1, DDX56, COL6A3, ALB, PHLDA3, MME, DYSF, NPHP3, MYOT, CAV3, PHF1, HSPG2, MYC, OS9, LAMTOR5, LMNA, CAPN3, DFFA, ADPGK, OBSCN, SGCA, FKTN, LIMS1, AKAP1, ITGB1BP2, ITGB5, COL12A1, MAP1LC3B, SGCB, POMP, NFKB1, PIAS3, DES, MED10, CCT6A, POMT2, MMP2, RNF2, SGCG, NEB, DNAJB6, MYOM1, ACTN4, MED26, CDH1, CAND2
